Gene lists read by software from the paper's tables and supplementary files (Rummagene). Names were converted to human gene symbols, whatever the organism studied; row order is not kept.

Genes (8): CD40LG TNFRSF4 ICOS BTLA TNFRSF9 CD27 CD28 HAVCR2
Column: v1.xml-Table_1-T-cell_receptor

Paper: PMC3587160
